Paper: PMC13564319
Gene lists read by software from the paper's tables and supplementary files (Rummagene). Names were converted to human gene symbols, whatever the organism studied; row order is not kept.

Column: v1.xml-Table_2-Gene
Genes (9): ATP2A2, BECN1, CALM3, DAPK3, GABARAPL1, HSF5, OAZ3, ODC1, ULK1
